Paper: PMC6642146
Gene lists read by software from the paper's tables and supplementary files (Rummagene). Names were converted to human gene symbols, whatever the organism studied; row order is not kept.

Column: 42003_2019_487_MOESM9_ESM.xlsx-Germline_Variants-Gene_Annotation
Caption: suppressor genes including APC2 (10/24 WGS; 1/13 WES), BLM (9/24 WGS), BRCA2 (23/24 WGS), TP**5**  Supplementary Data 5
Genes (12): TP53, GRM4, CDKN2B, APC2, DMD, BRCA1, RB1, BLM, BRCA2, SETD2, PMS2, WRN

Column: 42003_2019_487_MOESM9_ESM.xlsx-Unique_Germline_Variants-SYMBOL
Caption: suppressor genes including APC2 (10/24 WGS; 1/13 WES), BLM (9/24 WGS), BRCA2 (23/24 WGS), TP**5**  Supplementary Data 5
Genes (13): TP53, BRCA1, BRCA2, SETD2, GRM4, WRN, N4BP2L1, APC2, DMD, RB1, BLM, WRAP53, PMS2

Column: 42003_2019_487_MOESM8_ESM.xlsx-Somatic_Gene_List-TP53
Caption: variants in 28 genes previously associated with both canine and human OS (Supplementary Data **4**)  Supplementary Data 4
Genes (49): PTEN, MDM2, MLLT3, TUSC3, ATRX, AKT1, RB1, NOTCH1, MMP9, CDK4, FASLG, MET, NTRK1, PIK3CA, TP63, CDKN2A, ERBB2, EZR, BRCA2, BRCA1, COPS3, CXCL8, MYC, RHOC, TSC2, FAS, MTOR, PDGFRB, RECQL4, TNFSF11, EGFR, CD274, RUNX2, SMAD4, IGF1, CDK6, MMP2, CARD11, NF1, DLG2, AFF1, MT-CO2, CTNNB1, ATM, CDKN2B, FANCA, CCNE1, CXCR4, TGFB1

Column: 42003_2019_487_MOESM8_ESM.xlsx-Germline_Gene_List-TP53
Caption: variants in 28 genes previously associated with both canine and human OS (Supplementary Data **4**)  Supplementary Data 4
Genes (26): CDKN2B, PALB2, BRCA1, RET, RB1, NF2, MSH2, PTCH1, GRM4, APC, NF1, KRAS, BLM, MSH6, ALK, RUNX1, PMS2, SDHB, CDH1, WRN, NRAS, CDKN2A, SDHA, NFIB, VHL, BRCA2

Column: 42003_2019_487_MOESM13_ESM.xlsx-Sheet1-GENE
Caption: deletions or ≥2-copy gain somatic copy number variants using a Log2 fold change of ≤−0.**9**  Supplementary Data 9
Genes (19): DMD, CDKN2B, DLG2, PDGFRB, MLLT10, SETD2, PIK3C2A, PDGFRA, CDKN2A, PTEN, HDAC2, MYC, DNMT3A, HDAC9, WWOX, PIK3C2G, ATRX, RB1, TP53

Column: 42003_2019_487_MOESM19_ESM.xls-Immune_Genes-Gene_Symbol
Caption: shown to be underexpressed among most of the tumor samples (Supplementary Data 14 and **15**)  Supplementary Data 15
Genes (28): ZNF467, VWA5A, TLR7, C3AR1, C1QB, CD53, ITGAL, IKZF1, SLA, CCR2, CLEC12A, FGD2, PDCD1LG2, CARD11, ADA2, CASP12, CFP, IRF4, IL31RA, TIFAB, NCF1, BATF, ABCA3, VSIG4, CCR5, GIMAP6, RNASE6, MEFV

Column: 42003_2019_487_MOESM19_ESM.xls-Clade_Comparison-gene
Caption: shown to be underexpressed among most of the tumor samples (Supplementary Data 14 and **15**)  Supplementary Data 15
Genes (29): CCR1, NCF1, CASP12, PDCD1LG2, IKZF1, CCR2, CFP, ZNF467, SLA, C3AR1, VSIG4, TIFAB, TLR7, CARD11, RNASE6, FGD2, ABCA3, CLEC12A, IL31RA, BATF, CD53, ADA2, CCR5, VWA5A, MEFV, IRF4, ITGAL, GIMAP6, C1QB

Column: 42003_2019_487_MOESM18_ESM.xls-DESeq2-Differentially_expressed_genes_that_passed_a_p-adjusted_value_of_1E-5_and_a_-2_log2FC_2_were_used_as_input_for_pathway_analysis
Caption: response was shown to be underexpressed among most of the tumor samples (Supplementary Data **14**)  Supplementary Data 14
Genes (267): LYZ, ACOXL, GIMAP6, CLEC5A, GIMAP8, CNMD, PRKCQ, RIPOR2, CD48, PTPRC, RGS18, PLAAT4, ITGAL, SYTL3, SH2D2A, PSMB8, CAPN6, CORO1A, RNASE6, KCNJ8, BCL2L14, SCRG1, SLC1A1, TIPE2, CRYBA4, TAGAP, TRIM55, NIBAN3, ETV7, ISG20, CARD11, DNAH8, FYB1, SPIC, RETN, BGLAP, TASL, AOAH, CA9, APOC1, TDRD1, C11orf52, SIT1, FCMR, CST7, ADAMTS4, ITK, GZMA, CD2, ATP2A3, XKR9, C3AR1, OASL, HCST, SAMSN1, SLAMF6, MLIP, NMNAT3, BARX2, CCL4, SH2D1A, FCHO1, SUSD3, COL9A2, OAS1, FZD9, PPP1R1B, BST2, NUP210, NKG7, GBP6, ADRA2A, PARVG, IL6, FERMT3, CTSW, CRISPLD2, C1QA, MOXD1, GKN2, TNF, IL27, JCHAIN, RAP1GAP2, CD27, MX2, GPR174, MYO1F, ITGAX, IGSF6, CXCR6, WIF1, HLA-DOB, XAF1, KYNU, VWF, MX1, RAB19, IL18, KCNK17, SOX9, RSAD2, RS1, KLRF1, CMPK2, CCR4, SH2D1B, CD8A, JAML, GIMAP7, MAGEC3, ANKDD1A, SCN4A, HPSE, SPN, GIMAP2, DAPP1, TMC2, ALOX5AP, KCNK3, NLRC3, GALNTL5, IL12B, MYH11, TLR10, PADI2, TRPC7, ZBP1, SLAMF8, LGR6, IL7R, PLAC8, ANKRD22, IKZF1, LBP, HS3ST1, NR4A1, BIN2, SLAMF7, CCR3, IL2RB, SERPINB10, CHCT1, CYSLTR1, DOCK2, IFIT2, SLA, ADM, IL12RB1, CLEC4E, NFAM1, CYBB, HEATR9, LY86, IL2RG, GRAMD2A, GPR34, S100P, COL9A1, SUCNR1, IRAG2, GIMAP4, IL40, NRK, MFAP4, HTR2B, ARSI, EVI2B, GFPT2, NR4A2, C1QC, SIRPB2, CD37, ADM5, PYDC1, CCR2, VSIG4, NALF2, SEPTIN1, FASLG, PKDCC, CPNE9, PRF1, CD96, BCO2, ADA2, IFIH1, TBC1D10C, IFIT1, ITIH2, CSTA, ACOD1, IKZF3, P2RX3, CXCL10, CD247, PSMB9, CD244, JPH1, LUZP2, AIF1, ZAP70, PKHD1, TFEC, DRD1, CLEC12A, BMPER, SELL, THEMIS, RINL, C1QB, STAB2, CD28, HSH2D, NCOR2, PDCD1LG2, SOX8, CLEC2D, RASAL3, CLEC2B, CRTAM, DDX60, MYO1G, CTSS, CD160, TRIM22, CASS4, KLRG1, TMEM74B, CCL5, CD53, CA12, SOX10, HLA-DRA, IFIT3, HERC5, FRZB, TIMD4, CD3E, COL9A3, CASP12, HAPLN1, BICDL1, IDO1, CASP4, UBD, NGEF, FGR, GPR18, SIDT1, CD226, SLA2, TMEM144, PIK3AP1, CD7, LAT, VWA5A, HAS1, TRABD2A, C19orf38, CD3D, TXK, CD5L, PTPRO, ARHGAP15, SLC25A48, MARCHF1

Column: 42003_2019_487_MOESM16_ESM.xlsx-Sheet1-Unnamed_7
Caption: mutations in cancer genes in this set of samples (Supplemental Fig. 5, Supplementary Data **12**)  Supplementary Data 12
Genes (9): RB1, TP53, RET, DNMT1, PPM1D, ARID1B, POLG, PREX2, KMT2D

Column: 42003_2019_487_MOESM17_ESM.xlsx-HTSeq_Values-Dog_ID
Caption: used to perform hierarchical clustering across all 54 samples (Supplemental Fig. 6, Supplementary Data **13**)  Supplementary Data 13
Genes (300): TTC34, TRIM22, PDCD1LG2, C3AR1, DRC1, MCTP1, CNTN4, PSEN2, LAMA1, PDGFRA, SLA, ANTXR1, IL17RB, GIMAP6, VIT, FICD, B3GNT9, CHCHD7, EXOC3L2, MAP7, MMP13, CHRM3, SERPING1, BTNL9, S100P, CHI3L1, ADAMTS18, STING1, TMEM61, TAMALIN, CA13, CD1E, UNC13D, CNTNAP1, EFCC1, CD101, PDE5A, ABLIM3, IRX1, NXPH3, LNX1, CYP4V2, TGFBI, CXCL12, ST6GALNAC3, ANGPTL1, DDX60, SERPINB9, ZNF467, KEL, ABCA3, IKZF1, SLC7A1, EMB, BPIFB3, TXNRD1, TEX28, PROKR2, RTP4, FGF11, ADA2, TRIM25, SLC1A2, TDRD5, GFI1, SAT1, LRRN1, ISG15, ACSL5, ROBO4, APOLD1, TNFAIP8, CDO1, C1orf115, CSF1R, MINDY1, MYBPH, F11R, SPIC, COL13A1, ABCG1, ALDH1A3, GP1BB, APBA2, SLAMF7, RAB27B, SRGN, CNR2, P2RY12, EPB41L4A, ZBP1, PLXDC2, ALDH1A1, RASD1, CHSY3, PRRG3, CCR2, THEMIS2, MS4A2, HAAO, ERN1, DMP1, RHOH, C1orf162, MEFV, SDK1, ADAMTS16, BCO2, MICAL2, MPP3, TIMD4, KIF26A, AASS, TBC1D2B, RELN, RASSF2, SPINT1, BEAN1, DAPK2, NIBAN1, F5, THSD7A, IDO2, SLC37A1, FGD2, MAP1B, GPM6A, LHX8, GGA2, GNAO1, AQP9, SETD2, CYP4F3, GALNT5, PAQR8, TNFRSF11A, CCL14, MX2, ST14, ILDR2, DAPK3, FAM184B, CARD11, OLFML3, FRMD3, SLC1A3, SGCG, GPR4, SMG6, SOX18, EPHA5, ICAM2, RNASE6, TMEM176A, VCAM1, DRD1, CD53, ITGA7, ZMAT1, OLFML2B, DUOX1, BMP4, MYO7A, PTPRD, RGS10, CLEC12A, JAML, TMEM26, IFI44L, VSIG4, TBX3, GJA5, FBLN7, TARS3, PTPN7, BPIFB4, DUOXA1, FLNB, CX3CR1, GUCY1A2, BMP5, COLGALT2, CNNM4, CADPS2, SLC6A2, JAG1, BOC, RAVER2, DSC2, TNNT2, C1QB, ADAMTSL2, SERINC5, TBX1, ACP3, GSDME, LENEP, CDKN1A, ENDOU, CLIC5, CNKSR2, SERINC2, KCNK5, MAP4K1, KLF15, TLR7, IL10, SPON1, CD300LB, CPXM2, SNCG, GLS, IGFBP5, KCNK6, MBP, ENPP6, CCR5, OLFML1, ENG, SEMA3A, C7, EPHB1, RASSF5, RNF180, SNCAIP, SLIT2, TSPAN12, ESRRG, TNFSF8, IFIT2, PPL, IFI44, LYPD6, IFIT1, HLA-DRA, MCAM, RGS16, ZBTB46, CALML4, CFP, SYCE2, LRRC4B, THBS4, VWA5A, ECRG4, CYSLTR2, KCNA5, KLKB1, TNN, GPIHBP1, DNM3, RAD21L1, DUSP2, ACAN, DNM1, ACOD1, SPOCK2, RIPPLY3, XAF1, CAVIN2, FSTL3, TOX, MYLK4, IBSP, TIFAB, IRF5, TLR3, POSTN, PRSS22, SPHKAP, NCF1, IRF4, FRMD7, PROSER2, RSAD2, HYCC1, MMRN1, GPR183, ADAM8, SHMT1, PADI2, IL31RA, PCBD1, TP53, ITGAL, CLIP4, RAC2, PDE8B, CASP12, ABHD12B, RAPGEF3, LTB4R, KIF6, CLCC1, CSF3R, GAS1, PTPRB, TREML1, BATF, HOXB3

Column: 42003_2019_487_MOESM10_ESM.xlsx-Primary_Tumor-Gene_Name
Caption: variants (SNVs) was 1.98. A median of 23 somatic coding mutations (25 WGS, range: 3–**6**)  Supplementary Data 6
Genes (802): SHANK2, ZSCAN12, HERC6, RHOBTB2, CEP78, DACH1, KHDRBS3, UBR2, RAPSN, CNTNAP5, GPR149, CLDN8, PCDHGA1, KCNJ13, NMB, TSPEAR, ZFPM2, NPHP1, ALG14, CFAP410, NRG2, CEP164, EEFSEC, SEMA5B, PPCDC, CHRNA4, FGD4, LTN1, FAM124B, MITF, ADGRG4, SPECC1, TTBK2, GNAS, ITGAV, FOLH1, SLC16A5, TACC1, SLC2A5, VCAN, OR5P2, OBSL1, CEP76, TECTA, SLC7A13, FAM186A, ZMYND15, LY96, COL19A1, ST3GAL1, TDRD6, ALS2, RNF216, MSTN, KCNV2, OR9G4, IBTK, CLEC12A, SBNO2, SAMD9L, CYP2S1, HPGD, NPAS2, TAF1C, YBEY, PREX2, MLX, SNX21, SI, RB1, PRICKLE2, OR4X1, PLCD3, HACE1, IQCN, EXOC3L2, STIP1, THSD7A, SCN8A, NLRP10, ATP6V1C1, GREB1, PSMC4, DSG3, STIL, ITGA9, VPS13B, TENM1, CELSR3, R3HDM1, PPP2R5C, PPP1CA, PTPRO, MLH3, CEP350, ACKR1, PKLR, TP53, LRRC75B, UNC13C, FSTL5, LRP1B, MED8, DTD1, INPP5D, SYCP2L, ZFHX3, NTF4, TBC1D31, SMG1, NCF4, IL13, GRIN2B, TDRD15, SSNA1, PRSS58, TJP3, NDN, PKHD1L1, CCDC68, LRIG2, OR5B2, PTPRS, ACTN4, ADAM23, CRB1, DELE1, POLG, ZNF821, OBSCN, CEP152, VTI1B, HCN1, PLVAP, TNNI1, DDX24, C2CD4C, ZFP3, HEXIM1, TFEB, DDB1, TMEM273, CCDC87, NELL1, CNNM3, CHL1, ALKBH8, ADAM18, H1-1, RYR2, HMGN5, IKZF2, BTNL2, C3, CCDC88A, NECTIN1, KTI12, CYP2F1, ZNF71, PRRC2B, DAPK2, LRRIQ3, UBTD1, ARFGEF1, MYOM1, GUCY2C, ACSM5, TNFRSF11B, SOCS3, RECQL5, PRMT2, PPP3CC, PHF23, CPA5, IQCK, PHF3, MAP3K15, POLRMT, OR6M1, BSCL2, ATE1, CEP72, SUN2, CBLC, CEP128, DACH2, MTSS1, EPHX2, PTPRZ1, DEFB119, EVC2, ZNF37A, KIAA1549, KCNK1, SLC4A2, RNF213, KCNK3, ALDH1L2, PCDH15, MATK, DDX60, KCNJ3, SIM1, CACNA1I, SYNE1, GPATCH2L, NXF1, SPNS1, A2M, MMP26, IDUA, ARV1, SLC25A53, IL33R, BBS9, MAP1B, NUDT12, SDK1, LRRK2, CDH5, ATP10A, HMCN1, PTPRK, PEX6, SECISBP2L, ZNF134, CCDC110, SGCA, MVD, PTPRB, PLEKHG4B, RBM20, PLCE1, MMP13, ROBO1, ZFHX4, CENPI, BEST2, TGM2, EHBP1L1, GSDME, SACS, AGMO, AKAP12, DMD, OR10C1, ACTB, C1orf159, TTC7B, UNC80, MATN4, PRLR, ANKH, HNF1A, SLC6A18, JMY, ABCB11, INPP4B, KBTBD2, HAUS1, UTP20, ZNF614, PLAGL2, TLL1, SYNE2, TRAPPC10, RIT2, FRAS1, TIGD2, CADM2, MYH14, ARFGEF3, SLCO1C1, PDX1, COL20A1, GRIA4, SLC15A5, CHM, SHKBP1, ARHGAP12, ABCC10, KANSL3, PRODH2, IKBKE, DLK1, NOL4, NUP153, SLC17A4, COL12A1, ATP13A3, MLLT10, PNPLA7, SEL1L2, SH3BP4, POLR1E, UTRN, PLEKHA7, PITX2, ZFR, CSRNP3, ELP1, PIK3C2G, KLHDC7A, SERPINH1, MIA3, PNN, ZNF469, THY1, SFTPB, RUSC2, CIMIP2C, ADAMTS6, MSH2, PALD1, CYFIP1, KRT5, CCDC138, PRSS36, CALB2, ZBBX, NR0B1, SLC67A1, SPRR3, PTPRT, OR51E2, FGGY, RNF4, SPG11, SLC18A3, GUCY1A2, ELAVL2, SAMM50, ANKRD10, ULK1, ZNF462, DENND5B, TG, DNAH11, CCDC136, SERBP1, FILIP1L, PLIN1, HHIPL1, SERPINA1, TNFRSF6B, FRMPD1, KCNB2, HNRNPDL, ACTRT2, DYNC2H1, SAMSN1, PCSK4, ALPK1, LALBA, OTOG, SUSD3, SCN5A, CNTRL, SNX1, FRRS1, SPIN1, ZNF383, NUDT22, IER5L, FAM110C, PAPOLG, SVIL, RGL2, UBAC1, SPATA24, PLK3, UNC79, NINL, SLC24A2, NWD1, NLRP13, LEF1, CYP2J2, NAP1L3, FBN3, TARS1, RELA, NFASC, USP16, ARHGAP25, CUL2, SETD2, HUWE1, CSN1S1, LRRC27, SULT1C2, TRIM37, KRT24, HP, CDC20B, SLC5A9, GAPDH, KALRN, CHMP5, RBM46, TTC8, DDIT4, LNPK, C18orf63, CMYA5, H2AC1, ELOVL3, KCNQ4, PPFIBP2, AKR1C3, CNTNAP4, DDX11, KLHDC9, ASPM, ARHGEF33, MAP1A, CKAP2L, TGFB1, CCDC88C, KMO, TXLNB, OR10V1, IDH1, DST, ZFP42, TFPI, STON2, EZR, MKI67, DMXL2, CSMD3, NPY4R, NSF, IL4R, SKIC8, G3BP1, TLN1, KLHL42, TTI2, FOXM1, ZAP70, ZNF449, FAM161A, ACOX3, CYP27B1, TRMT44, TEP1, IL3RA, PKD1L2, FLRT1, RPTN, CRYBB1, HASPIN, KRT14, SAMD12, LRCH2, NIBAN1, ABCA13, REV1, HECW2, RGSL1, MYOZ3, NUMBL, DDX10, ATXN7L3, TNXB, TDO2, TM4SF20, SHISA7, DHX40, GRWD1, AIG1, ACSL1, MAGEB16, SELPLG, ANKRD31, KPLCE, ABCA9, ZNF605, HERC1, ARFGEF2, PBX1, TCF20, GPATCH1, ZNHIT2, MANSC1, FOXI1, MAGEB10, BRINP2, MARCHF7, RIPOR2, GALNT14, SARM1, GCSAM, LRFN5, MRPL43, NETO1, TNFRSF8, SHISA9, CNGB3, LCN1, GPR85, SRBD1, ATN1, SUCO, IRS2, SLC2A12, HAL, LRRCC1, SMAD4, ITGAE, TRAPPC9, RUFY3, RBKS, CTTNBP2, SRRM3, MYO1H, NPNT, ADAMTS20, DOK7, PXYLP1, ADAM9, NASP, ACACA, KLK1, ARID1B, MEAK7, SPATS2L, GOT1, SMYD4, RPL27A, PTK2, KMT2D, NOS3, PAK5, KCNIP4, PRXL2A, ZNF517, ZGRF1, PACS2, BMAL2, HMGCR, TRIM67, MYO18B, LGR6, DNAH5, MUC4, CHRNA3, CEBPZ, MYO1A, KCNH5, WEE1, RTP1, SLC18A2, SLCO1B1, LMNTD1, PLSCR4, NKD2, ZNF407, C7, GALP, TMEM68, JPH3, MFGE8, ETV3, ADAMTSL3, MEI1, BRD4, TLR4, OR10A6, FAT4, RFX8, RP1L1, TTBK1, DNAAF19, ATAD2B, SCGB3A2, MVB12A, LRP2, RIPPLY2, B3GALT1, SURF6, GRSF1, ARHGAP22, ERICH6B, SERPINE3, SRSF4, DISP1, ARHGEF10L, CISD2, POM121L2, EEF1A2, FERMT2, AP3M1, HTR2C, RPS4X, TMEM132B, TMEM225, MAP3K4, SLC13A4, PXDN, SEMA3E, UBE2N, AGBL3, PRKAR1A, MINAR1, PCLO, RIMS4, A2ML1, OR6B1, CFAP65, TPO, GP2, PCNX2, MYH7, GFY, FAXDC2, SART3, GPR101, SPN, TCHH, NCEH1, NCKAP5, HSP90B1, MOSPD2, CCDC107, PTPRN2, APOL5, NUDT6, SH2D4A, BARHL1, ATP6V1H, XKRX, SACK1B, ITFG1, GABRE, KRT71, KIAA0586, OPCML, ADCY1, C1GALT1C1, CACNA1A, MTX2, TENT5A, KCNH4, LRP4, CEP89, ARHGEF25, ARHGAP29, ZNF629, TTC5, IMPA1, IL1R1, MEFV, SEH1L, ABCA7, OR4C6, ALDH3A2, L3MBTL1, UBQLNL, SLC35G2, ZNF579, CXCR2, SCEL, TSEN2, FAM3D, ZEB2, ANGPTL5, ZNF638, CDC123, VLDLR, FANCM, COL27A1, TMEM247, OMA1, TBCE, ARAP2, XIRP2, CFAP46, SOX30, TTN, ACBD5, PRICKLE4, RCBTB1, LRRC66, LRRC31, CDH12, SLCO2B1, TRIP6, RP1, PRSS33, HAS1, COA8, SYTL5, PI16, MTUS1, DNAH9, OR2W3, MIER2, SYK, MARF1, PPM1D, PLEK, NPPB, USHBP1, HYCC1, DCHS1, EPHA4, GCH1, LRCH3, DEGS2, BECN1, DPP3, CATSPER3, CAPN13, CA10, ZNF804B, BRWD3, PLCB1, SGSM1, TCAIM, ADAMTSL5, BRD10, SPAG17, CREBRF, F8, TMTC1, VWA5B2, FEZ2, BCL7A, GRIP1, TRPM8, RAI1, ADCY7, PPP4R1, PEAK1, SLC22A16, FSIP2, PDGFRB, BLTP1, ENPP2, GDAP1L1, DMTF1, SYCP2, SMARCA5, SMC2, FBLN2, PDE4DIP, ZNF521, DMXL1, CSMD1, PRDM6, ACACB, DLG2, TRMT10B, ZIC5, COL15A1, ARVCF, DPP6, DICER1, RAD21L1, ABCA5, DAPK3, BMP5, CRIM1, TBC1D9, NR1D1, TNFRSF17, AGRN, TTF2, CHRNA5, TEX14, AMER2, SP7, RGS12, HAP1, ARMH4, DSG1, GABRG3, SASS6, ITGA2, AMER3, CLDN11, HMOX2, DPP10, SH3BP1, CNTN3, OVCH2, SRPK1, AP2M1, CREB3L3, GJA5, OR51M1, BCLAF1, AMER1, FRMD7, FNDC1, DUSP11, GARIN1A, RET, SAG, RNFT2

Column: 42003_2019_487_MOESM10_ESM.xlsx-Metastatic_Tumor-Gene_Name
Caption: variants (SNVs) was 1.98. A median of 23 somatic coding mutations (25 WGS, range: 3–**6**)  Supplementary Data 6
Genes (263): PFAS, OPTN, SLCO2B1, ARFGEF1, HELZ2, ROBO1, KLHL13, NDN, LPCAT2, ABCA9, DSC3, NLRP9, HYCC1, LRRC8A, HAL, NLRP1, TC2N, APBA2, ENTPD6, ME3, SCG2, CORO6, RFC5, NOP14, RYR2, LRRC14B, ERBB4, BEST2, MLH3, MYO18B, RB1CC1, TFEB, SPHKAP, GRIN2B, PRDM16, PKHD1L1, SAR1B, GCNT4, SLC35G2, DNMT1, TTK, IER5, TPH2, DDIT4, DOK5, NRDC, FRAS1, ADAR, PDE3A, RANBP9, CDH10, TP53, ATP10B, GSN, VPS13B, ANKRD17, BAHD1, SLC22A11, SLC12A3, FAM53C, GSE1, PSD4, SLC25A53, GRM1, PBX1, STIP1, RUFY3, EOMES, ARHGAP12, C6, POLG, STARD13, PELP1, UNC80, TTC5, TRHDE, FAM161A, UROC1, SLC4A3, CYP27A1, SGSM1, SMARCA5, CLDN2, NOTCH2, ABCG4, TTN, TANGO6, HSPH1, DCDC2C, LRIG3, NCAPG, MTUS1, HUWE1, MYO3B, SLC10A7, OMA1, OR5B2, RNASE6, CANX, PRSS58, MPEG1, PRKCQ, GPR37, RNF6, ACAT2, GSR, PARD3B, SOCS3, NCAPD2, SCN8A, CRB1, GRHL1, CA10, ZIC5, RBM20, SH3BP1, TP53BP1, RPF1, EEF1A2, MMP16, POT1, RABL6, MYO15A, C8A, NCF4, PCSK4, BEND3, WDCP, ZFAT, UBE2L6, LSG1, OXSR1, KMT2D, OR8U1, TGFB1, IFNB1, KLHL42, LRRC66, CFAP65, FAM186A, PITX2, VPS37B, FBXO9, SSTR1, SYNE2, IFT172, VCAN, ABL2, FAT4, DMTF1, CACNG8, PDX1, STAT1, MYO1A, LGR6, ZNF556, HERC6, CDH5, GM2A, CYP4F3, CNR2, PTH2R, NINL, LYST, NWD2, NUP42, SLC37A1, PREX2, ZP4, ARID1B, CNNM1, NR3C2, PLAGL2, ELP4, KHDRBS3, SECISBP2L, MAP1A, CDH19, PCYT1A, LY6H, SLC35C1, E2F8, OR9G4, GIMAP6, MCPH1, GRSF1, HHIPL1, ATXN7, SHANK2, UNC79, MAGEL2, RB1, DPPA5, TNNI3K, KCNQ5, RET, OBSCN, RPS6KB1, PLEKHG5, ZFP3, ADCY8, HAUS6, OTOG, CSRNP3, SPATA18, ADAM23, DSCAML1, CNTN3, MUC19, SLC6A13, MUC17, MCM2, TBR1, COL20A1, OOEP, BLTP1, LRP1B, TENT5A, ZDHHC13, FAM110D, UBA3, DLG5, UCHL3, DSG1, PPP1R10, SLC6A19, GCLC, TMEM123, OR52M1, SLC67A1, CFTR, FSIP2, PRMT7, NDUFS8, SLC22A13, SLC24A2, PPM1D, PLCB1, FBXL18, PLEKHG4B, ATP2C2, SGCD, DSTN, OR5AR1, RPL28, TANC2, NFASC, HAUS1, FRY, PEX11G, MUC4, CCDC171, ZNF536, ZNF804B, ATOSA, MCOLN3, THSD7A, DPP6, NYAP2, PHACTR3, RBM44, JPH3, DNAH11
